Paper: PMC9046840
Gene lists read by software from the paper's tables and supplementary files (Rummagene). Names were converted to human gene symbols, whatever the organism studied; row order is not kept.

Column: DataSheet_1.docx-0-Table_S1_The_tryptophan-related_and_kynurenine-related_genetic_variants_used_for_the_MR_analysesa_10
Caption: genetic instruments for the MR analysis. The details of each SNP are described in **Supplementary Table S1**  Click here for additional data file
Genes (12): TGFBR3 P3H2 SLC7A5 DGKB ZPR1 GREB1 FTO ERGIC1 SH2B3 EDIL3 HMHB1 IDO2

Column: DataSheet_1.docx-5-Table_S6_Previous_studies_verifing_the_instrumental_variables_strongly_associated_with_tryptophan_kynurenine_10
Caption: genetic instruments for the MR analysis. The details of each SNP are described in **Supplementary Table S1**  Click here for additional data file
Genes (11): FTO TGFBR3 ERGIC1 GREB1 SLC7A5 SH2B3 EDIL3 IDO2 DGKB ZPR1 P3H2
